Source: Rummagene, which extracts columns of genes from supplementary tables. Genes are given as human symbols even where the study used another organism, and not in the table's order.

Genes (15): CSMD1, DPP6, EPHA10, FTH1, FZD10, IRX1, IRX2, OSR1, RBFOX1, SLC19A1, TCERG1L, TMEM132C, TMEM132D, WIPF2, ZNF629
Column: mmc2.xlsx-Sheet1-Gene_with_ES-iPS-DMRs_at_TSS_in_Retro-Edom-iPSCs
Caption: Supplemental Table 2List of gene with DMRs at the promoters

Paper: PMC6222281
